Paper: PMC9019687
Gene lists read by software from the paper's tables and supplementary files (Rummagene). Names were converted to human gene symbols, whatever the organism studied; row order is not kept.

Column: fmicb-13-855666.nxml--Marker
Caption: which were named as 1 to 7 from the smallest to the largest, respectively (**Table 1**)  Genomes of three basic Ogataea polymorpha strainsURA3rDNAHARSFGHMOXFDHTERTCOIII
Genes (5): ESD HARS1 MOXD1 MT-CO3 TERT
